Gene lists read by software from the paper's tables and supplementary files (Rummagene). Names were converted to human gene symbols, whatever the organism studied; row order is not kept.

Genes (26): AGXT, ALAS2, ASS1, ATP7B, CBS, COQ5, CPS1, DHFR, FLAD1, GAMT, GCDH, HLCS, MLYCD, MTHFD1, MTHFR, OAT, OTC, PLPBP, PNPO, SLC19A3, SLC25A13, SLC25A15, SLC25A19, SLC5A6, SLC7A7, TRPM6
Column: v1.xml-TABLE_1-IMD_s

Genes (50): ACAD9, ALAS2, ALDH4A1, ALDH7A1, ARG1, ASL, ASS1, ATP7B, BTD, CAD, CBS, COQ2, COQ5, CPS1, CTNS, DHFR, FLAD1, FOLR1, GAMT, GATM, GCDH, GOT2, GSS, HLCS, HMGCL, IVD, L2HGDH, MLYCD, MPI, MTHFD1, MTHFR, OAT, OTC, PGM1, PHGDH, PLPBP, PNPO, SLC19A2, SLC19A3, SLC22A5, SLC25A13, SLC25A15, SLC25A32, SLC35C1, SLC39A4, SLC46A1, SLC5A6, SLC6A8, SLC7A7, TRPM6
Column: JIMD-49-0-s001.xlsx-Included_in_Delphi-R1-Unnamed_2; JIMD-49-0-s001.xlsx-Results_Delphi-R1-Unnamed_3

Genes (68): ACADVL, ACAT1, ADCY5, AGL, AHCY, ALAS2, ALDH7A1, ALPL, AMACR, AMPD1, AP1S1, APOB, ARG1, ASNS, ASS1, BAAT, CA5A, CD320, CLTRN, COQ4, COQ6, COQ7, COQ8A, COQ8B, CTH, CTNS, CYP7A1, DDC, DMGDH, DNAJC12, ELOVL5, FECH, FMO3, FTCD, GAMT, GLUL, GRIN2B, HMGCL, HPD, LARS1, MMADHC, MTHFR, MTHFS, MTR, MTRR, MTTP, NFE2L2, OXCT1, PDSS1, PEPD, PIGA, PLPBP, PPCS, PSPH, PYGM, SLC19A1, SLC19A3, SLC25A15, SLC2A1, SLC30A10, SLC39A8, SLC6A19, SLC6A6, SLC7A7, SQOR, TCN2, TPK1, UMPS
Column: JIMD-49-0-s001.xlsx-Excluded_from_Delphi-R1-Unnamed_2

Genes (13): ACADVL, AGXT, ALDOB, CPT1A, CPT2, FOLR1, GAA, GLDC, HADHA, LIPA, MARS1, PTS, SLC25A20
Column: JIMD-49-0-s001.xlsx-Suggestions_from_Delphi-R1-Unnamed_2

Genes (20): ACADVL, AGXT, ALDH4A1, ARG1, CAD, CPT2, GAMT, GLDC, GOT2, HADHA, HMGCL, IVD, L2HGDH, MARS1, PTS, SLC25A13, SLC25A20, SLC35C1, SLC6A8, TRPM6
Column: JIMD-49-0-s001.xlsx-Results_Delphi-R2-Unnamed_2

Paper: PMC13624829
